Gene lists read by software from the paper's tables and supplementary files (Rummagene). Names were converted to human gene symbols, whatever the organism studied; row order is not kept.

Genes (31): ANKS1B, ABLIM1, NRXN1, CACNA2D2, IQSEC2, GAPDH, PRDX1, DLG1, PRDX2, KYNU, ACO2, ATP5F1A, MBP, CACNA1C, CACNA2D1, BAIAP2, CACNB4, CACNB2, ATP1B1, CACNA2D3, SLC25A3, CACNA1H, CACNA1S, CYFIP1, CAMK2A, CACNA1B, SUCLA2, GLUD1, SYNGAP1, CAMK2B, CACNA2D4
Column: v1.xml-Extended_Data_Table_3-Gene

Genes (28): PLP1, DPYSL2, SLC25A3, IQSEC1, HSPA8, CYFIP1, DLG4, MBP, ATP1B1, DLG2, BAIAP2, STXBP1, CAMK2A, DLGAP2, GLUL, DLG1, GRIN1, CRMP1, DLGAP1, IQSEC2, GLUD1, SLC25A5, ATP1A3, ATP1A1, ACTN4, ARF5, SLC25A4, PKM
Column: v1.xml-Extended_Data_Table_8-ARC_gene_N_28

Paper: PMC4136494
